Paper: PMC8571886
Gene lists read by software from the paper's tables and supplementary files (Rummagene). Names were converted to human gene symbols, whatever the organism studied; row order is not kept.

Column: 12885_2021_8871_MOESM4_ESM.xls-Supplementary_Table_3-Supplementary_Table_3_Information_of_76_immune-related_genes
Caption: the “LF-high” samples of six cancers including LGG, COAD, CESC, KIRC, UVM and SKCM [**3**]  Additional file 4: Supplementary Table 3. Information of 76 immune-related genes
Genes (57): ADORA2A ARG1 BTLA BTN3A1 BTN3A2 CD28 CD40 CD40LG CD70 CTLA4 CX3CL1 CXCL9 EDNRB ENTPD1 GZMA GZMB HLA-A HLA-B HLA-C HLA-DPA1 HLA-DPB1 HLA-DQA1 HLA-DQA2 HLA-DQB1 HLA-DQB2 HLA-DRA HLA-DRB1 HLA-DRB5 HMGB1 ICAM1 ICOS IDO1 IFNA1 IFNA2 IFNG IL10 IL12A IL12B IL13 IL1A IL1B IL2 IL4 KIR2DL1 KIR2DL3 LAG3 MICA MICB PRF1 SELP SLAMF7 TGFB1 TIGIT TLR4 TNF VEGFA VEGFB

Column: 12885_2021_8871_MOESM4_ESM.xls-Supplementary_Table_3-Unnamed_1
Caption: the “LF-high” samples of six cancers including LGG, COAD, CESC, KIRC, UVM and SKCM [**3**]  Additional file 4: Supplementary Table 3. Information of 76 immune-related genes
Genes (76): ADORA2A ARG1 BTLA BTN3A1 BTN3A2 CCL5 CD27 CD274 CD276 CD28 CD40 CD40LG CD70 CD80 CTLA4 CX3CL1 CXCL10 CXCL9 EDNRB ENTPD1 GZMA GZMB HAVCR2 HLA-A HLA-B HLA-C HLA-DPA1 HLA-DPB1 HLA-DQA1 HLA-DQA2 HLA-DQB1 HLA-DQB2 HLA-DRA HLA-DRB1 HLA-DRB5 HMGB1 ICAM1 ICOS ICOSLG IDO1 IFNA1 IFNA2 IFNG IL10 IL12A IL12B IL13 IL1A IL1B IL2 IL2RA IL4 ITGB2 KIR2DL1 KIR2DL3 LAG3 MICA MICB PDCD1 PDCD1LG2 PRF1 SELP SLAMF7 TGFB1 TIGIT TLR4 TNF TNFRSF14 TNFRSF18 TNFRSF4 TNFRSF9 TNFSF4 TNFSF9 VEGFA VEGFB VTCN1
